Paper: PMC3030591
Source: Rummagene, which extracts columns of genes from supplementary tables. Genes are given as human symbols even where the study used another organism, and not in the table's order.

Column: pone.0016516.s002.doc-0-Gene_Name
Caption: **Table S2**  Summary of Quantitative Real-Time PCR primers. (DOC)  Click here for additional data file
Genes (23): ATM, CCNL1, CDH1, CDK6, COX4I1, CREB3, CYB5R2, E2F1, E2F4, GAPDH, IGF1, KIT, MCHR1, MT-CO2, MT2A, NRAS, PTPRS, RAD9A, RASL10B, RTKN, SGK1, TP53, TRIM28

Column: pone.0016516.s003.xls-Most_abundant_100_genes_in_UM-Ensenmbl_name
Caption: **Table S3**  Gene profiling and the category of highly-expressed genes in two libraries. (XLS)  Click here for additional data file
Genes (96): ADGRG1, ALDOA, ANXA5, ARHGDIA, ATP1A1, ATP5F1B, ATP5MC3, ATP6V0E1, B2M, CALR, CCT2, CD63, CD81, CDK2AP1, COX4I1, COX6A1, COX6B1, COX7C, COX8A, CRYAB, CTHRC1, CTSD, DDX5, EEF2, EIF1, EIF4EBP1, EIF4G2, ENO1, FASTKD4, FN1, FUS, GAPDH, GPNMB, GRN, GSTO1, GSTP1, HNRNPA2B1, HSP90AB1, HSPA8, ID3, IGFBP7, LGALS1, LGALS3, LRPAP1, LY6E, MFSD12, MLF2, MT2A, MYL6, NARS1, NDUFA8, NDUFB4, OAZ1, PFN1, PGM1, PKM, PMEL, PMP22, PNMA5, PSAP, PSMA4, PSMA7, PSMB4, PSMB6, PTBP1, PTMS, RAB32, RAB7A, RACK1, RALY, RPN2, RRAGA, S100A11, SCARB1, SDHB, SEC61A1, SFPQ, SGK1, SLC3A2, SLC7A5, SPARC, SQSTM1, SRP14, SRRM2, TIMMDC1, TIMP2, TKT, TMED2, TRIM28, TUBA1B, TUBB4B, TYRP1, U2AF2, UBA1, VAT1, VIM

Column: pone.0016516.s003.xls-Most_abundant_100_genes_in_UM-Protein-Name
Caption: **Table S3**  Gene profiling and the category of highly-expressed genes in two libraries. (XLS)  Click here for additional data file
Genes (98): ADGRG1, ALDOA, ANXA5, ARHGDIA, ATP1A1, ATP5F1B, ATP5MC3, ATP6V0E1, B2M, CALR, CCT2, CD63, CD81, CDK2AP1, CHCHD10, COX4I1, COX6A1, COX6B1, COX8A, CRYAB, CTHRC1, CTSD, DDX5, EEF2, EIF1, EIF4EBP1, EIF4G2, ENO1, FASTKD4, FN1, FUS, GAPDH, GPNMB, GRN, GSTO1, GSTP1, HNRNPA2B1, HSP90AB1, HSPA8, ID3, IGFBP7, LGALS1, LGALS3, LRPAP1, LY6E, MFSD12, MIA, MLF2, MT2A, MYL6, NARS1, NDUFA8, NDUFB4, OAZ1, PFN1, PGM1, PKM, PMEL, PMP22, PNMA5, PSAP, PSMA4, PSMA7, PSMB3, PSMB4, PSMB6, PTBP1, PTMS, RAB32, RAB7A, RACK1, RALY, RPN2, RRAGA, S100A11, SCARB1, SDHB, SEC61A1, SFPQ, SGK1, SLC3A2, SLC7A5, SPARC, SQSTM1, SRP14, SRRM2, TIMMDC1, TIMP2, TKT, TMED2, TRIM28, TUBA1B, TUBB4B, TYRP1, U2AF2, UBA1, VAT1, VIM

Column: pone.0016516.s003.xls-Most_abundant_100_genes_in_NUM-Ensenmbl_name
Caption: **Table S3**  Gene profiling and the category of highly-expressed genes in two libraries. (XLS)  Click here for additional data file
Genes (97): AARS1, ACTG1, ALDOA, ANXA5, APOE, ARF1, ARHGDIA, ASAH1, ATP1A1, ATP5F1B, ATP6V0C, B2M, BAMBI, BCAN, BSG, CALM3, CALR, CAPNS1, CCND1, CCT2, CD151, CD63, CD81, CDH1, CHPF, COX4I1, COX8A, CRYAB, CSTB, CTSK, CYGB, CYP27A1, DAD1, EDNRB, EEF2, EIF1, EIF4EBP1, EMP1, ENO1, FLNA, FSTL1, FTL, GDF15, GLMP, GPNMB, GPR143, GSTP1, IGFBP7, ITPKB, LGALS1, LGALS3BP, MARCKSL1, MCAM, MFSD12, MLANA, MMP2, MYL6, NFE2L1, NQO1, OAZ1, PCBP1, PFN1, PLP1, PMEL, PSAP, PSAT1, PTMS, PTTG1IP, PYGB, QPCT, RAB32, RAB38, RAB5B, RAB7A, RACK1, S100A11, SDCBP, SERPINF1, SLC1A4, SLC25A6, SLC3A2, SLC7A5, SOX10, SPARC, SQSTM1, TBC1D16, TIMP2, TMBIM6, TMSB10, TPP1, TRIB2, TSPAN10, TYR, TYRP1, VAT1, VIM, WARS1

Column: pone.0016516.s003.xls-Most_abundant_100_genes_in_NUM-Protein-Name
Caption: **Table S3**  Gene profiling and the category of highly-expressed genes in two libraries. (XLS)  Click here for additional data file
Genes (98): AARS1, ACTG1, ALDOA, ANXA5, APOE, ARF1, ARHGDIA, ASAH1, ATP1A1, ATP5F1B, ATP6V0C, B2M, BAMBI, BCAN, BSG, CALM3, CALR, CAPNS1, CCND1, CCT2, CD151, CD63, CD81, CDH1, CHPF, COX4I1, COX8A, CRYAB, CSTB, CTSK, CYGB, CYP27A1, DAD1, DYNLL2, EDNRB, EEF2, EIF1, EIF4EBP1, EMP1, ENO1, FLNA, FSTL1, FTL, GDF15, GLMP, GPNMB, GPR143, GSTP1, IGFBP7, ITPKB, LGALS1, LGALS3BP, MARCKSL1, MCAM, MFSD12, MLANA, MMP2, MYL6, NBL1, NFE2L1, NQO1, OAZ1, PCBP1, PFN1, PLP1, PMEL, PSAP, PSAT1, PTMS, PTTG1IP, PYGB, QPCT, RAB32, RAB38, RAB5B, RAB7A, RACK1, S100A11, SDCBP, SERPINF1, SLC1A4, SLC25A6, SLC3A2, SLC7A5, SOX10, SPARC, SQSTM1, TBC1D16, TIMP2, TMBIM6, TMSB10, TPP1, TRIB2, TSPAN10, TYRP1, VAT1, VIM, WARS1
